Paper: PMC10150249
Source: Rummagene, which extracts columns of genes from supplementary tables. Genes are given as human symbols even where the study used another organism, and not in the table's order.

Column: ccr-22-3668_supplementary_materials_s1_suppsm1.docx-0-Target_genes
Caption: Supplementary Materials  Click here for additional data file
Genes (12): RRP9, BRD9, NOP16, PES1, MYC, NOP56, BOP1, PDCD11, RRS1, DDX31, GAPDH, RRP7A

Column: ccr-22-3668_supplementary_materials_s1_suppsm1.docx-1-Antibodies
Caption: Supplementary Materials  Click here for additional data file
Genes (20): BICRA, SMARCD1, SMARCC2, BRD4, MYC, PES1, GAPDH, SMARCB1, ARID1A, BRD2, BRD9, CDK9, SS18, BRD7, SMARCC1, RRS1, CCNT1, BOP1, SMARCA2, SMARCA4
